Paper: PMC11185793
Source: Rummagene, which extracts columns of genes from supplementary tables. Genes are given as human symbols even where the study used another organism, and not in the table's order.

Column: nihpp-2024.06.08.597937v1.nxml-Table_1-NAME
Genes (16): ATOH7, ATP5F1A, BHLHE22, CCND1, LHX2, MCM6, MITF, PAX2, PAX6, PCNA, POU4F2, PRRT2, SOX2, SOX9, TUBB3, VSX1
